Gene lists read by software from the paper's tables and supplementary files (Rummagene). Names were converted to human gene symbols, whatever the organism studied; row order is not kept.

Genes (17): NALCN, NIBAN1, LIX1, ARX, PNMA2, HMX3, SCTR, VIP, UNC80, MYH2, DRC11, SCG5, STYK1, ADRA1A, SDS, DPP6, CPLX2
Column: 41522_2026_1095_MOESM7_ESM.xlsx-gayal_omasumVSothers-Note_Significantly_differentially_expressed_genes_in_the_omasum_of_Gayal_compared_with_other_compartments

Genes (119): RGS22, TMEM132E, UNC5C, FCAR, SLC5A7, ZNF804A, HPSE2, WNK3, LEPR, TMEM37, ADGRG2, TMEM98, PRSS35, TMEM132C, ERICH5, SVOP, CA3, CTXN3, NALF1, ENPEP, CDO1, ISL1, FMO3, CA8, CCKAR, SCUBE1, CABP1, DYNAP, DMTN, BMP7, GATA4, CLDN11, CAPN6, MKRN2OS, MKX, LRRC66, SLC24A1, ZDHHC2, SIM2, CAPN11, SLC2A10, SLC6A20, KRT86, RNF183, HOXB8, CHI3L2, TRPM3, FGF13, MDGA2, IGSF9B, FAM167B, LCA5, NPR3, FZD2, MYO18B, PEX5L, PRKAG3, PTCHD1, SCG5, SEMA3D, SIX2, ELAVL2, SLC8A2, TOX3, NMUR1, DIO2, AFF2, MUC1, TRIM55, SFTPD, HOXB7, HHLA2, MME, TNFRSF11B, P4HA3, SSTR2, SMOC1, TPSB2, CNIH3, IGFBP2, LTBP1, DAPK2, CYP2B6, TRPC3, EPHA5, HTR1B, ACTC1, CES5A, EMX2, LSAMP, SLC27A2, PWWP3B, ASPHD2, ALDH1A2, C4BPA, SDSL, CA10, ACTA2, SLC6A6, BCAT1, SLC4A4, KCNJ11, PLCXD3, ETNPPL, LGR5, SEZ6L, UPK1B, HOXB6, GPC6, TRHDE, MYOM3, SLC12A2, BARX1, GREB1, CLCN4, LRRN1, FMO2, RARRES1, VASH2
Column: 41522_2026_1095_MOESM7_ESM.xlsx-yak_rumenVSothers-Note_Significantly_differentially_expressed_genes_in_the_rumen_of_Yak_compared_with_other_compartments

Genes (55): GATA6, PRR9, SERPINA12, ZFHX4, KCNAB1, LCE3C, PI15, TTC6, KRT76, LAMP5, CACNA1E, ANKRD1, TPBG, ADAMTSL1, KRT9, KRTDAP, FAM163A, KRT24, OGDHL, KCNN2, TRPC3, KLK14, DLK1, SPINK7, FAT3, KCNK2, VIP, OTOGL, EDIL3, TPPP3, KRT3, RHCG, TMEM229B, ALOX12B, DYNLT5, ASPRV1, GATA4, DGKB, SDR9C7, KPRP, DLX3, SLC41A2, CLDN17, TPH2, S100A7, GRIA1, CDSN, FABP4, SMYD1, ALOXE3, NTM, KLK7, SPINK6, KRTAP3-3, TGM7
Column: 41522_2026_1095_MOESM7_ESM.xlsx-yak_reticulumVSothers-Note_Significantly_differentially_expressed_genes_in_the_reticulum_of_Yak_compared_with_other_compartments

Genes (80): SLITRK2, ALLC, BARX2, PTF1A, PGC, STARD10, HABP2, HOXB7, DNAI3, KRT8, KCNJ15, TFF2, CRNN, CHST4, TMEM200A, CXCL17, MYL10, KANK4, RIMS3, RDH8, ARHGAP8, SLC27A6, SMIM1, AGR2, PAH, TRIM63, FAM171B, KLHL41, FOLR3, CHRNA5, ELAPOR1, TMPRSS2, TAFA4, KCNE1, MCOLN3, NXPH1, FOXA3, MUC1, TGM7, CD177, ISL1, ATP6V1G3, CDCA3, CFAP221, GPX2, PLEKHS1, RBMXL2, KRT3, HOXB6, VSX1, SLC6A20, MMP1, ZIC5, KRT76, ISLR2, GRK1, HP, PRAC2, RPTN, SOX5, DIO2, SLC22A9, SOWAHA, CLCA1, BAIAP2L2, FAM187B, MYL11, KLF14, NEUROD1, DNAJC5G, TSPAN1, TAT, TFF3, SLITRK3, PPP1R3A, CAPSL, MYO15B, DNAJC22, TEX11, TACR1
Column: 41522_2026_1095_MOESM7_ESM.xlsx-cattle_rumenVSothers-Note_Significantly_differentially_expressed_genes_in_the_rumen_of_Cattle_compared_with_other_compartments

Genes (7): FETUB, MCOLN3, PRSS1, CEACAM20, CALML4, LCN2, NEUROD1
Column: 41522_2026_1095_MOESM7_ESM.xlsx-cattle_reticulumVSothers-Note_Significantly_differentially_expressed_genes_in_the_reticulum_of_Cattle_compared_with_other_compartments

Genes (78): TULP1, RNF207, OPRK1, TMEFF2, MYBPH, CA10, GRK1, IGLON5, CRLF1, GPR119, PIANP, PDE1C, ADAM22, SCUBE1, ZDHHC2, KLK7, ELF3, TRIM50, SLC6A15, JAKMIP2, FGFR4, KERA, MKX, GRIP1, LEPR, PDE6C, SCEL, COL6A5, CR2, C1QL3, DOK6, NIBAN1, ATP6V1G3, MAFA, FGG, LIN7A, MYOM3, ACP7, CHI3L1, SEMA3D, KCNJ2, CPA1, MYH1, RD3L, TMEM59L, SCG5, ANO4, TMEM130, TRMT9B, C1QTNF3, CRABP1, NKX6-1, SLC8A2, SLC7A14, MYH2, LIX1, CA3, CPE, CLSTN2, CADPS, PLA2G1B, SYT11, PTF1A, RASL12, DNER, HMCN2, TRIM55, RGS6, SULF1, ASIC3, CTXN3, PTN, ADCY5, PRL, TAFA2, CXCR2, NPR3, TES
Column: 41522_2026_1095_MOESM7_ESM.xlsx-cattle_omasumVSothers-Note_Significantly_differentially_expressed_genes_in_the_omasum_of_Cattle_compared_with_other_compartments

Paper: PMC13728222
